Source: Rummagene, which extracts columns of genes from supplementary tables. Genes are given as human symbols even where the study used another organism, and not in the table's order.

Genes (2490): A4GALT, AASS, ABCA1, ABCA7, ABCC4, ABCC9, ABCD3, ABCE1, ABCG2, ABHD12B, ABHD14B, ABLIM1, ABO, ACAA2, ACAD8, ACADM, ACADS, ACAP1, ACAP3, ACBD5, ACHE, ACIN1, ACOX3, ACOXL, ACP3, ACP5, ACSM3, ACSS3, ACTB, ACTC1, ACTMAP, ACTR8, ACVR2B, ADAM15, ADAM19, ADAM22, ADAMTS1, ADAMTS12, ADAMTS16, ADAMTS3, ADAMTS8, ADCK2, ADCY1, ADCY2, ADCY7, ADCY8, ADGRB2, ADH5, ADIPOR1, ADNP2, ADO, ADPRS, ADRB2, ADSL, ADSS1, AEBP2, AFAP1, AFAP1L1, AFDN, AFF1, AFF4, AGAP1, AGAP3, AGL, AGO2, AGO3, AIF1, AIF1L, AJUBA, AK9, AKAP12, AKAP5, AKAP7, AKIRIN1, ALAD, ALDH1L2, ALDH3A2, ALDH4A1, ALDH7A1, ALDOA, ALDOC, ALG14, ALKBH5, ALMS1, ALOX15B, ALPG, AMACR, AMD1, AMER1, AMFR, AMIGO2, AMMECR1, AMOTL1, AMOTL2, ANAPC16, ANGPT1, ANK1, ANK3, ANKRD17, ANKRD18A, ANKRD35, ANKRD52, ANKS1A, ANKS6, ANOS1, ANP32E, ANTXR1, AP1M2, AP1S1, AP2M1, AP2S1, AP3M2, AP3S2, AP4B1, AP5S1, APC, APELA, API5, APLN, APOBEC3D, APOBEC3G, APOBEC3H, APOC1, APOE, APP, APPL2, APRT, AR, ARAP1, AREL1, ARFIP2, ARHGAP24, ARHGAP25, ARHGAP35, ARHGEF2, ARHGEF39, ARHGEF40, ARHGEF6, ARL4C, ARL5A, ARL5B, ARL6IP1, ARL8B, ARLN, ARMC5, ARNT, ARPC1B, ARPC5, ARPP19, ARRB1, ARRDC2, ASAP1, ASIC1, ASIC4, ASPG, ASPH, ASPM, ASTN1, ASXL1, ATAD2, ATAD3A, ATAD5, ATF4, ATG16L2, ATG4B, ATL2, ATOSA, ATOX1, ATP10B, ATP1A2, ATP1B2, ATP2A3, ATP2B4, ATP2C2, ATP5F1E, ATP5PD, ATP5PF, ATP5PO, ATP6V0E1, ATP6V1A, ATP6V1B2, ATP6V1G1, ATP8A1, ATP8A2, ATP8B3, ATR, AURKA, AURKC, AVEN, AZIN2, B2M, B3GALNT1, B3GALT1, B3GALT5, B3GALT6, B3GNT2, B3GNT7, B4GALNT2, B4GALT5, BACE2, BAHCC1, BAK1, BAMBI, BARX1, BBS9, BBX, BCAM, BCCIP, BCKDHA, BCL2, BCL6, BCL9L, BCLAF1, BCORL1, BCS1L, BDNF, BEND3, BEX4, BEX5, BHLHE40, BICD2, BIRC5, BIRC6, BLCAP, BLM, BLTP1, BLTP2, BLVRB, BLZF1, BMP4, BMP7, BMPR1A, BMS1, BNIP3, BNIP3L, BOP1, BRCA1, BRCA2, BRD1, BRD9, BRI3BP, BRINP1, BRME1, BRPF3, BRWD1, BSG, BTBD6, BTG3, BUB1B, BZW1, C11orf98, C12orf57, C13orf42, C14orf39, C19orf33, C19orf44, C1GALT1, C1GALT1C1L, C1QL1, C1QL3, C1orf198, C1orf21, C21orf91, C2orf69, C3, C3orf70, C4orf36, C5orf15, C8orf58, CA11, CA14, CA4, CABP7, CACHD1, CACNA2D2, CACYBP, CADM4, CADPS2, CALB1, CALB2, CALCB, CALCRL, CALD1, CALM2, CALM3, CALML6, CALR, CAMKK2, CAND1, CAPG, CAPN13, CAPN5, CARD11, CARHSP1, CARNS1, CARS1, CAT, CAVIN1, CAVIN3, CBFA2T2, CBR3, CBS, CBX1, CCDC112, CCDC117, CCDC127, CCDC141, CCDC152, CCDC169, CCDC17, CCDC172, CCDC6, CCDC77, CCDC78, CCDC8, CCDC80, CCDC88A, CCDC9, CCKBR, CCL26, CCN2, CCND2, CCNE2, CCNF, CCNH, CCNJ, CCNL2, CCNQ, CCNYL1, CCSAP, CCT2, CCT5, CCT6A, CCT6B, CCT8, CD164, CD19, CD1D, CD200, CD24, CD276, CD302, CD320, CD63, CD81, CD9, CD99, CDA, CDC14B, CDC16, CDC25A, CDC42BPB, CDC45, CDCA7, CDH1, CDH12, CDH2, CDH23, CDH3, CDIPT, CDK10, CDK14, CDK19, CDK7, CDKL1, CDKN1C, CDYL, CEBPZ, CEBPZOS, CECR2, CELF5, CEMIP, CENPE, CENPV, CEP131, CEP250, CEP43, CEP44, CEP68, CEP78, CEP83, CEP85L, CER1, CERK, CERS4, CERT1, CFAP298, CGB2, CGNL1, CGREF1, CHAF1B, CHCHD2, CHD7, CHID1, CHP2, CHPF2, CHRNA4, CHRND, CHST10, CHST8, CHSY1, CHTF18, CIDEB, CIP2A, CIRBP, CKMT1A, CLC, CLCN3, CLDN19, CLDN3, CLDN4, CLDN6, CLIC1, CLIC4, CLIP2, CLK3, CLPTM1, CLSPN, CLVS2, CMBL, CMTM4, CMTR1, CNDP2, CNIH4, CNMD, CNN2, CNNM2, CNNM3, CNPPD1, CNTFR, COCH, COL12A1, COL14A1, COL18A1, COL2A1, COL4A1, COL5A1, COL5A2, COL6A1, COL6A2, COL6A3, COLEC12, COLGALT1, COMMD6, COMMD7, COP1, COPS5, COX6A1, COX6B1, COX8A, COXFA4L2, CPAP, CPEB2, CPEB4, CPNE1, CPNE2, CPNE3, CPNE4, CPO, CPSF3, CPT1A, CPT2, CR1L, CRABP2, CRBN, CREB3L4, CREBRF, CRKL, CRLF1, CRMP1, CRTAP, CRYBG3, CRYGD, CSE1L, CSMD1, CSPG4, CSRNP2, CSRP1, CSTB, CSTF2T, CSTF3, CTBP2, CTBS, CTDSPL, CTNNA2, CTNNA3, CTNNAL1, CTNS, CTPS1, CTSC, CTSD, CTSF, CTSL, CTTN, CUZD1, CWF19L1, CXADR, CXCL12, CXCL3, CXCL5, CXCL6, CXorf38, CYBRD1, CYFIP2, CYP27A1, CYP2R1, CYP3A7, CYP4F22, CYTIP, DAAM1, DAG1, DAPK1, DARS2, DBI, DBN1, DBNL, DCAF11, DCAF13, DCAF5, DCAF7, DCBLD2, DCHS1, DCLK1, DCP2, DCPH1, DCUN1D3, DCX, DDAH1, DDHD2, DDIT4, DDOST, DDX1, DDX11, DDX21, DDX25, DDX5, DDX52, DDX6, DDX60, DENND1C, DENND2D, DENND3, DEPDC1, DEPTOR, DERA, DERL2, DESI1, DFFA, DGCR8, DGKB, DGKD, DGKK, DHRS2, DHRS3, DHX30, DHX34, DHX36, DIABLO, DIDO1, DLG4, DLL3, DMAC1, DMPK, DMRT2, DMWD, DNAAF9, DNAH8, DNAJA2, DNAJB6, DNAJB9, DNAJC10, DNAJC24, DNAJC27, DNAJC3, DNAJC5, DNAJC7, DNASE2, DND1, DNHD1, DNM2, DNMBP, DNMT3B, DOCK3, DOCK5, DONSON, DOP1B, DPEP3, DPP4, DPP6, DPPA2, DPY19L3, DPYSL2, DRG1, DSCAML1, DSCC1, DSE, DST, DTL, DUSP19, DUSP3, DUSP5, DUSP6, DUT, DVL2, DYM, DYNC2I1, DYRK1A, DYSF, E2F2, E2F5, E2F8, ECE2, ECH1, EDIL3, EDNRB, EEF1AKMT4, EEF1G, EEFSEC, EEIG1, EEIG2, EFEMP1, EFEMP2, EFHC2, EFNA1, EFNA3, EFNB1, EFR3A, EGLN1, EHD3, EID1, EIF1AD, EIF2AK3, EIF2AK4, EIF2S1, EIF2S3, EIF3E, EIF3I, EIF4G1, EIF4H, ELF1, ELF2, ELFN1, ELK1, ELMO2, ELMO3, ELP1, EMC1, EMILIN3, EML2, EML3, ENAH, ENC1, ENDOD1, ENO1, ENO2, ENO3, ENPP1, ENTPD4, ENY2, EP400, EPB41L3, EPB41L4B, EPHA1, EPRS1, ERCC1, ERCC2, ERF, ERG, ERG28, ERO1A, ERP29, ERRFI1, ESCO1, ESCO2, ESYT2, ETAA1, ETS1, ETS2, ETV4, ETV5, EWSR1, EXOC3, EXOC6B, EXOSC10, EXOSC2, EXOSC9, EXPH5, EXTL2, EZR, F11R, F2RL1, FAAP100, FABP3, FABP7, FADS2, FADS3, FAHD2A, FAM107B, FAM120AOS, FAM120C, FAM13A, FAM149A, FAM162A, FAM168A, FAM168B, FAM171A1, FAM171B, FAM20C, FAM217A, FAM228B, FAM32A, FAM53C, FANCF, FANCI, FANCL, FARP2, FARSB, FASTKD2, FAT4, FAU, FBH1, FBLN1, FBN3, FBP1, FBXL18, FBXO30, FBXO43, FBXO46, FBXW4, FCGR2A, FCSK, FDXR, FEN1, FER, FEZ1, FGF11, FGF18, FGF2, FGFR1, FGFR2, FGGY, FHIP1A, FHOD3, FILIP1, FIRRM, FKBP4, FKBP6, FKBP8, FKRP, FLNB, FLNC, FLOT2, FLT1, FLVCR1, FMO2, FN1, FNDC1, FNIP1, FOXA3, FOXC2, FOXD3, FOXH1, FOXI3, FOXL1, FOXN3, FOXO3, FOXP1, FOXP4, FOXRED2, FREM1, FRY, FRYL, FSBP, FSCN1, FSD1L, FTO, FUBP1, FUOM, FURIN, FUT2, FXR1, FYTTD1, FZD1, G3BP1, G3BP2, G6PD, GABARAPL1, GABPA, GABRA2, GABRB3, GAD2, GADD45GIP1, GAK, GAL, GALNT10, GALNT11, GALNT17, GALNT3, GALNT7, GALT, GANAB, GAPDH, GART, GATA5, GATD3, GBE1, GBGT1, GCH1, GCNT1, GCNT2, GCNT4, GDF9, GEN1, GET1, GFOD1, GFPT2, GFRA1, GGA2, GGA3, GGH, GGPS1, GHR, GID8, GIN1, GINS1, GINS4, GJA1, GLG1, GLRX3, GLT1D1, GLT8D2, GLTP, GM2A, GMEB2, GMPPA, GMPS, GNA13, GNA14, GNAI1, GNAI2, GNAO1, GNAS, GNB2, GNB4, GNG11, GNG12, GNG4, GNL2, GNL3L, GNPAT, GNPDA1, GNS, GOLGA1, GOLGA6A, GOLM2, GORASP1, GPAM, GPAT3, GPATCH1, GPATCH4, GPC3, GPC6, GPD1L, GPHRA, GPI, GPR137, GPR143, GPR176, GPRC5C, GPRIN1, GPRIN3, GRAMD1B, GRAMD2B, GRB2, GRB7, GREB1, GRHL1, GRIK3, GRK2, GRM4, GRN, GRPEL2, GRPR, GRSF1, GSN, GSPT2, GSTO1, GSTP1, GSTZ1, GTF2A1, GTF3C5, GUCY1B1, GVQW3, GXYLT1, GYG1, H1-10, H2AC14, H2AC15, H2BC13, H2BC14, H2BC18, H2BC26, H2BC6, H3-3A, H3C1, H3C13, H4C1, H4C13, H4C14, H4C6, HABP4, HADH, HADHA, HAPLN3, HAS2, HAS3, HASPIN, HAUS5, HBG2, HBQ1, HCN4, HDAC8, HDHD2, HDHD5, HDX, HEATR1, HECTD2, HECTD4, HELLS, HELZ, HEPH, HERC5, HES1, HESX1, HEXA, HHLA1, HIPK3, HJURP, HK1, HK2, HLA-DQB1, HMCN1, HMG20A, HMG20B, HMGA2, HMGCL, HMGN1, HNF4G, HNRNPAB, HNRNPC, HNRNPH1, HNRNPM, HNRNPU, HOOK1, HPDL, HPN, HS6ST2, HSDL2, HSF1, HSF5, HSP90AA1, HSP90B1, HSPA13, HSPA2, HSPA5, HSPA8, HSPB8, HSPD1, HSPE1, HSPH1, HTR7, HTT, HUNK, HYCC2, IARS1, ICAM1, ID1, IDH2, IDH3G, IFI16, IFIT2, IFITM1, IFITM3, IFNGR2, IFRD2, IFT52, IFT54, IFT57, IGF2R, IGFBP2, IGFBP4, IGFBPL1, IGSF11, IGSF5, IGSF8, IKBIP, IKZF3, IL10RB, IL11, IL17RB, IL17RD, IL20RB, IL23A, ILF3, IMPDH2, INMT, INO80D, INPP4A, INPP5F, INSIG1, INSIG2, INTS13, INTS5, INTS7, INTS8, IPO5, IPO7, IPO9, IPPK, IQGAP1, IQGAP2, IRF1, IRF2BP1, IRF2BPL, IRS2, IRX2, IRX4, ISCA1, ISOC2, ISYNA1, ITGA6, ITGB1, ITGB2, ITGB3BP, ITGB8, ITM2B, ITM2C, ITPKB, ITPR1, ITPR2, ITPR3, ITSN1, ITSN2, IZUMO2, JARID2, JPH1, JPH3, JPT1, JUN, JUP, KAT7, KCNAB3, KCNB2, KCNH2, KCNK2, KCNK5, KCNN1, KCNN2, KCNN3, KCTD12, KCTD16, KCTD2, KCTD20, KCTD8, KDELR1, KDM1A, KDM2B, KDM3A, KDM4B, KDM4C, KDM5B, KDM6B, KDR, KIAA0040, KIAA0930, KIAA1217, KICS2, KIF15, KIF20A, KIF20B, KIF21B, KIF24, KIF26A, KIF2C, KIF3B, KIN, KIZ, KLC3, KLF10, KLF5, KLHDC3, KLHDC7A, KLHDC9, KLHL13, KLHL15, KLHL22, KLHL4, KLHL7, KMT5A, KNDC1, KNTC1, KPNA1, KPNA2, KPNA5, KRT18, KRT8, L1CAM, L2HGDH, L3MBTL3, LAD1, LAMA4, LAMC1, LAMC2, LAMC3, LAMP1, LAMP2, LAPTM4A, LAPTM4B, LARGE2, LARP1, LARS1, LASP1, LBP, LCP1, LDB2, LDHA, LDLR, LDOC1, LEFTY1, LEFTY2, LETM1, LGALS14, LGALS3BP, LHFPL2, LIG1, LIG4, LIMA1, LIMS1, LIN28A, LIN28B, LIPG, LIX1L, LLPH, LMAN2, LMCD1, LMO4, LMO7, LOC102724560, LOC102724594, LOC728743, LONP1, LOXL1, LPAR3, LPP, LRAT, LRCH2, LRP1, LRP4, LRPAP1, LRRC40, LRRC69, LRRC75A, LRRCC1, LRRN1, LSM12, LSS, LTAP1, LTB, LTBP4, LTN1, LUZP2, LYAR, LYNX1, LYPD1, LYPD6, LYZ, M6PR, MACROH2A1, MACROH2A2, MAFB, MAGEA4, MAGEF1, MAGEH1, MAGIX, MALT1, MAML2, MAN2A1, MAN2C1, MANBA, MAP1LC3B, MAP2K1, MAP3K1, MAP4K4, MAPK1, MAPK12, MAPK13, MAPK9, MAPKAPK3, MAPRE1, MARCHF8, MARK1, MARS2, MARVELD3, MAT2A, MAT2B, MATCAP1, MAVS, MAZ, MBOAT1, MBOAT7, MBP, MCL1, MCM10, MCM3, MCM3AP, MCM7, MCM8, MCM9, MCPH1, MCRS1, MCTP1, MCU, MDFI, MDFIC, MDH2, MDK, MDM4, MDN1, MED13L, MESP2, MEST, METTL26, MFGE8, MFN1, MGARP, MGMT, MGST1, MGST3, MICAL1, MICU3, MIER2, MIF, MIMS2, MINDY2, MIS18A, MKRN1, MLEC, MLXIP, MMP16, MN1, MOCOS, MOCS1, MOGS, MORC3, MORN1, MOXD1, MPHOSPH8, MPI, MPPED2, MRM1, MRPL17, MRPL3, MRPL39, MRPL55, MRPS12, MRPS24, MRPS6, MS4A4E, MSH2, MSH6, MSMO1, MSN, MSRB2, MT1F, MT1G, MT1X, MT2A, MTA2, MTA3, MTARC1, MTCH1, MTCL2, MTERF2, MTERF3, MTFP1, MTFR1, MTIF2, MTMR12, MTMR7, MTREX, MTRF1L, MTX2, MUC1, MYC, MYCBP2, MYEF2, MYH10, MYH14, MYH9, MYL9, MYLIP, MYLK, MYO10, MYO18A, MYO5A, MYOCD, MYRIP, MYSM1, N4BP1, NAA16, NAA40, NAA60, NABP2, NAE1, NAGLU, NAIF1, NALCN, NANOG, NAP1L2, NAP1L3, NAPA, NAXE, NBPF15, NCAPD3, NCAPG, NCAPG2, NCBP1, NCOA4, NCOA6, NDFIP2, NDUFA9, NDUFAB1, NDUFAF3, NDUFAF7, NDUFB1, NDUFB6, NDUFB7, NDUFC1, NEFH, NEFL, NEK4, NEK7, NELFE, NELL1, NELL2, NEMP1, NETO1, NEURL1B, NF2, NFASC, NFATC1, NFE2L3, NFRKB, NGFR, NGRN, NHLRC3, NHS, NHSL1, NHSL3, NIBAN1, NID1, NID2, NIPA1, NIPA2, NIPAL1, NIPSNAP1, NIPSNAP3A, NKPD1, NKX6-2, NLGN4X, NLGN4Y, NME4, NMNAT2, NMRK2, NNAT, NOCT, NOLC1, NOP14, NOP53, NOP56, NOP58, NOP9, NOVA2, NOX4, NPAS4, NPC2, NPEPPS, NPFFR2, NPIPA1, NPL, NPNT, NPTX1, NPY1R, NR1D2, NR1H3, NR4A1, NR5A2, NR6A1, NRAS, NRBF2, NRK, NSD1, NSD2, NSL1, NSMCE1, NT5C2, NTS, NUAK2, NUCB1, NUCKS1, NUDCD1, NUDT10, NUDT15, NUDT2, NUDT4, NUP107, NUP155, NUP160, NUP205, NUP54, NUP93, NXPH4, OAT, OAZ2, OBSL1, OCIAD1, ODC1, OGFOD1, OGFR, OGFRL1, OGT, OLFM1, OLFM2, OLFML2B, OLFML3, OLIG1, ONECUT1, OPA3, OPCML, OPN3, OPTN, OR4D1, OR5A1, ORAI3, ORC4, ORMDL3, OS9, OSBPL10, OSBPL6, OSBPL8, OSGIN1, OXCT1, OXCT2, OXSM, P2RX1, P4HA1, PA2G4, PAAF1, PABIR1, PAK1, PAK2, PALLD, PALM2AKAP2, PANK3, PANX2, PARD6B, PARM1, PARP12, PARP4, PARVB, PAX5, PBX3, PCDH1, PCDH10, PCDH11X, PCDH11Y, PCDH15, PCDH18, PCDHA4, PCDHAC1, PCDHAC2, PCDHB10, PCDHB9, PCDHGA11, PCDHGB4, PCDHGB5, PCED1B, PCLAF, PCLO, PCNA, PCNP, PCSK5, PCSK9, PDE12, PDE9A, PDGFA, PDGFD, PDHB, PDIA4, PDK3, PDLIM1, PDLIM2, PDLIM3, PDP1, PDSS2, PDXK, PDZD8, PDZRN3, PEBP1, PEDS1, PELI1, PERP, PEX1, PEX12, PEX26, PEX5L, PFAS, PFKFB4, PFKL, PFN2, PGAM1, PGAP6, PGGHG, PGGT1B, PGK1, PGLS, PGM1, PGM2L1, PGM3, PGRMC1, PHAF1, PHB2, PHF14, PHF21B, PHLDA3, PHLDB2, PHYKPL, PIAS1, PIAS2, PIAS3, PIBF1, PICALM, PIF1, PIGS, PIK3CB, PIK3R2, PIK3R3, PIM1, PIM2, PINK1, PINX1, PIP4P2, PIP5K1C, PITPNM3, PIWIL2, PJA2, PKIA, PKIB, PKM, PKP3, PLA2G3, PLA2G4C, PLA2G6, PLA2G7, PLAAT3, PLAAT5, PLBD1, PLCL2, PLEKHA2, PLEKHA8, PLEKHB2, PLEKHF1, PLEKHG4B, PLEKHG5, PLEKHO1, PLEKHO2, PLIN2, PLIN3, PLK2, PLP1, PLPP1, PLPP2, PLPP3, PLPP7, PLPPR3, PLXNA4, PLXNB1, PM20D2, PMAIP1, PML, PMPCA, PMS1, PNKP, PNLIPRP1, PNMA8A, PNMA8C, PNN, PNPLA8, POFUT4, POGK, POLD1, POLE, POLN, POLR1D, POLR1F, POLR1G, POLR2B, POLR2D, POLR3F, POLR3G, POU2AF3, POU2F1, PPA1, PPAT, PPFIA4, PPID, PPL, PPM1B, PPM1H, PPP1CA, PPP1CB, PPP1CC, PPP1R13L, PPP1R16B, PPP1R1A, PPP1R1B, PPP1R37, PPP1R9B, PPP2R5A, PPP3CA, PPP4R4, PPP5C, PPRC1, PRAC1, PRCP, PRDM11, PRDM14, PRDM2, PRDX6, PREPL, PRICKLE1, PRKAB2, PRKACB, PRKAR2A, PRKCH, PRLR, PRMT2, PROM1, PRPF3, PRR15L, PRRT3, PRSS8, PRTG, PSAT1, PSMA3, PSMC2, PSMC3, PSMD1, PSMD11, PSMD5, PSMD6, PSMD8, PSME3, PSMG3, PTBP2, PTBP3, PTCD3, PTCH1, PTDSS1, PTGES3, PTGR3, PTK7, PTPA, PTPRG, PTPRU, PTTG1IP, PUM3, PUS7L, PWWP2A, PWWP3A, PXN, PYCR2, PYGB, PYGL, PYGM, PYURF, PYY, QNG1, QPCTL, QPRT, QSOX1, QTRT2, RAB12, RAB13, RAB17, RAB1B, RAB20, RAB25, RAB2B, RAB33B, RAB36, RAB37, RAB3B, RAB3C, RAB7A, RABGAP1L, RABGGTA, RAC1, RACGAP1, RAD18, RAD23A, RAD23B, RAD54B, RAI14, RANBP2, RAP2A, RARG, RARRES2, RASGEF1A, RASGRF2, RASGRP4, RASIP1, RASL11B, RB1CC1, RBBP4, RBBP5, RBBP8, RBFA, RBM11, RBM12, RBM3, RBM4, RBM6, RBM7, RBMS2, RBMX, RBPJ, RCAN2, RCBTB2, RCN3, RCOR1, RCOR2, REC8, REEP4, REEP5, REPIN1, REST, RET, RETSAT, RFC3, RFC4, RFLNB, RFX2, RGL1, RGPD1, RGS14, RGS16, RGS17, RHOA, RHOBTB1, RHOBTB3, RHOQ, RHOV, RHPN1, RIC1, RIMKLA, RIMS3, RIOK1, RIOK3, RIOX2, RIPK4, RLF, RMC1, RND2, RND3, RNF122, RNF14, RNF144A, RNF157, RNF181, RNF187, RNF214, RNF26, RNF34, RNF40, RNF7, RNMT, RNPEP, ROBO2, ROCK2, ROR1, RORA, RPL11, RPL13A, RPL14, RPL24, RPL3, RPL37, RPL38, RPL39L, RPLP2, RPN2, RPRD1A, RPS10, RPS11, RPS18, RPS19, RPS20, RPS3, RPS4X, RPS5, RPS6KA6, RPS6KB2, RPS6KL1, RPSA, RRAGD, RRAS2, RREB1, RRM2, RRP1, RRP1B, RRS1, RTKN2, RTN3, RTP1, RTRAF, RTTN, RUMY2, RUMY3, RUVBL1, RWDD2B, RXRA, RYR1, RYR3, S100A10, S100A16, S100A4, S100A6, SACK1D, SACK1F, SACS, SAE1, SAFB, SALL1, SALL3, SALL4, SAMD1, SAMD10, SAMD4A, SAMD8, SAPCD2, SARS1, SASH1, SC5D, SCAF4, SCAP, SCCPDH, SCD, SCG3, SCMH1, SCN4B, SCNN1A, SCRN1, SDC4, SDCBP, SEC16A, SEC24D, SEC31B, SEC61G, SECISBP2, SELENBP1, SELENOF, SELENOP, SELENOW, SEMA3C, SEMA3D, SEMA3E, SEMA5B, SEMA6A, SEMA6B, SEMA6C, SEMG1, SEPHS1, SEPTIN10, SEPTIN6, SEPTIN9, SERINC1, SERINC3, SERINC5, SERPINH1, SERTAD3, SESTD1, SETBP1, SETD7, SF3B3, SFN, SFPQ, SFRP1, SFRP2, SFT2D1, SFT2D2, SGSM3, SH2D4A, SH3BGRL2, SH3BGRL3, SH3GL3, SH3GLB2, SH3KBP1, SH3PXD2A, SHANK1, SHISA2, SHISA3, SHISA5, SHISA6, SHMT2, SHPRH, SHROOM4, SIAH1, SIL1, SIMC1, SIN3B, SIPA1L2, SIRAL1, SIRPB2, SIRT1, SIT1, SKIC8, SKIL, SLC16A11, SLC16A2, SLC16A3, SLC1A1, SLC1A5, SLC22A17, SLC24A3, SLC25A1, SLC25A21, SLC25A24, SLC25A36, SLC25A39, SLC25A45, SLC25A46, SLC27A4, SLC27A6, SLC28A3, SLC2A1, SLC2A14, SLC2A3, SLC35A5, SLC35F1, SLC35G1, SLC36A4, SLC37A4, SLC38A1, SLC38A3, SLC38A4, SLC39A1, SLC39A10, SLC39A8, SLC3A2, SLC43A1, SLC44A1, SLC44A2, SLC50A1, SLC52A2, SLC52A3, SLC5A6, SLC6A15, SLC6A6, SLC75A1, SLC7A1, SLC7A3, SLC7A5, SLC7A8, SLCO2A1, SLCO4C1, SLFN12, SLFN13, SLIT2, SLITRK1, SLX9, SMAD5, SMC4, SMCHD1, SMCO4, SMG9, SMIM14, SMIM3, SMIM30, SMN1, SNAI1, SNAPC1, SNPH, SNRPB, SNRPD1, SNRPD2, SNTA1, SNTB1, SNTG1, SNX5, SOCS7, SOD1, SOHLH2, SON, SORBS2, SORCS1, SORL1, SOS1, SOWAHC, SOX11, SOX15, SOX3, SOX9, SP1, SP5, SP8, SPAG17, SPAG4, SPARCL1, SPATA20, SPATA33, SPEG, SPIN1, SPINT1, SPINT2, SPIRE1, SPMIP4, SPOCK1, SPON1, SPP1, SPRED1, SPTBN1, SPTLC2, SPTY2D1, SPX, SREBF1, SREBF2, SRFBP1, SRGAP1, SRM, SRP19, SRP9, SRPK1, SRPRB, SRRT, SRSF1, SRSF12, SRSF2, SRY, SSBP1, SSBP2, SSH3, SSPN, SSTR2, ST3GAL3, ST3GAL4, ST6GAL2, ST7, ST8SIA1, ST8SIA6, STAC, STAG2, STARD4, STARD7, STAT5B, STBD1, STC1, STC2, STIL, STIP1, STK11, STK17A, STK33, STK38L, STMN2, STN1, STOM, STON2, STRADA, STRN4, STT3A, STUB1, SUCLA2, SUCO, SUGP1, SULT1C4, SUMF2, SUMO1, SUMO3, SUPT16H, SUPT4H1, SUV39H2, SYCP2L, SYMPK, SYNGR4, SYNJ2, SYNJ2BP, SYT14, SYT6, SZRD1, TAC3, TACC2, TACR3, TAF1D, TAF3, TAF9, TAGLN, TALDO1, TAMM41, TARS3, TATDN1, TBC1D23, TBC1D3L, TBCE, TBL3, TBX1, TCEA1, TCEAL2, TCEAL5, TCERG1, TCF15, TCF25, TCF7L2, TCFL5, TCN2, TCOF1, TDRD5, TEDC1, TEF, TEFM, TELO2, TENT2, TENT4B, TENT5B, TEP1, TERF1, TES, TESMIN, TEX15, TFAM, TFAP2C, TFCP2L1, TFE3, TFPI, TFRC, TGFB1, TGIF1, TGOLN2, THADA, THAP4, THBS1, THOC2, THOC5, THY1, TIAM1, TIE1, TIGD1, TIMP1, TINAGL1, TIPARP, TJP1, TJP2, TJP3, TLE1, TLE2, TLE5, TLE7, TM9SF1, TMBIM1, TMBIM6, TMED10, TMED4, TMED5, TMEM101, TMEM106B, TMEM106C, TMEM121, TMEM123, TMEM132A, TMEM132D, TMEM132E, TMEM135, TMEM141, TMEM144, TMEM150A, TMEM158, TMEM160, TMEM164, TMEM167B, TMEM168, TMEM170B, TMEM178B, TMEM200B, TMEM208, TMEM229B, TMEM243, TMEM245, TMEM256, TMEM45A, TMEM59L, TMEM64, TMEM67, TMEM9, TMOD2, TMPRSS2, TMSB15A, TMSB4X, TMX1, TNFRSF10D, TNFRSF11A, TNFRSF21, TNFSF11, TNIP1, TNRC6B, TOMM5, TOP2A, TOP2B, TOR4A, TOX3, TPBG, TPCN1, TPCN2, TPD52, TPD52L2, TPI1, TPM1, TPRKB, TPST2, TRA2A, TRABD2B, TRAK1, TRAPPC3L, TRAPPC6A, TREH, TRERF1, TRIM38, TRIM43B, TRIM44, TRIM5, TRIM59, TRIM6, TRIM61, TRIM62, TRIM71, TRMT1, TRMT10B, TRO, TROAP, TRPC4, TRPM7, TSC1, TSC22D3, TSLIG3A, TSPAN12, TSPAN18, TSPAN2, TSPAN5, TSPAN6, TSPAN7, TSPYL1, TSPYL5, TSR2, TSTD1, TTBK2, TTC13, TTC27, TTI1, TUBA1C, TUBB6, TUBE1, TUBG2, TUBGCP6, TUNAR, TUSC3, TWIST2, TXNIP, TXNRD2, U2SURP, UAP1, UBA52, UBC, UBE2C, UBE2D2, UBE2G1, UBE2J1, UBE2R2, UBE3A, UBE3B, UBE3D, UBE4A, UBL5, UBLCP1, UBQLN1, UBXN7, UCKL1, UCP2, UFL1, UGGT1, UGP2, UNC119, UNC13A, UNC5B, UNC5C, UNC5D, UQCC1, UQCC2, URM1, USO1, USP12, USP15, USP28, USP32, USP54, USP7, USP9Y, UST, UTF1, UTP20, UTY, VAMP3, VAMP7, VAMP8, VASH2, VASP, VAT1, VAT1L, VAV3, VCL, VDAC2, VDAC3, VENTX, VGF, VGLL4, VIL1, VIM, VIPAS39, VKORC1, VLDLR, VPS26C, VPS54, VRK1, VRTN, VWA2, WARS1, WASHC5, WASL, WBP1L, WBP2, WDFY1, WDHD1, WDR27, WDR36, WDR43, WDR45B, WDR54, WDR55, WDR5B, WDR62, WDR72, WDR75, WEE1, WFIKKN1, WIPF1, WIPF3, WNK1, WRN, WRNIP1, WWTR1, XBP1, XPO5, XPOT, XRCC2, XRCC4, XTBD1, XYLB, XYLT2, YAF2, YAP1, YBEY, YIPF2, YLPM1, YPEL3, YPEL5, YTHDC2, YWHAZ, ZBBX, ZBTB1, ZBTB14, ZBTB18, ZBTB21, ZBTB26, ZBTB3, ZBTB34, ZBTB41, ZBTB46, ZBTB8B, ZC2HC1A, ZC3H14, ZC3H4, ZCCHC18, ZCCHC4, ZDHHC20, ZDHHC24, ZDHHC8, ZDHHC9, ZFAND2B, ZFP42, ZFYVE16, ZIC2, ZIC3, ZIC5, ZIK1, ZKSCAN5, ZMAT2, ZMIZ2, ZMYM2, ZNF107, ZNF160, ZNF177, ZNF182, ZNF200, ZNF207, ZNF215, ZNF217, ZNF219, ZNF22, ZNF221, ZNF227, ZNF239, ZNF248, ZNF250, ZNF267, ZNF280D, ZNF283, ZNF300, ZNF329, ZNF354C, ZNF37A, ZNF382, ZNF391, ZNF395, ZNF444, ZNF454, ZNF480, ZNF483, ZNF485, ZNF496, ZNF502, ZNF511, ZNF560, ZNF561, ZNF569, ZNF578, ZNF594, ZNF608, ZNF610, ZNF619, ZNF627, ZNF649, ZNF66, ZNF667, ZNF672, ZNF675, ZNF678, ZNF680, ZNF69, ZNF710, ZNF711, ZNF714, ZNF728, ZNF747, ZNF770, ZNF789, ZNF808, ZNF814, ZNF835, ZNF845, ZNF85, ZNF850, ZNF860, ZNF880, ZNF90, ZNG1A, ZRANB2, ZSCAN23, ZSWIM9, ZWILCH, ZYG11A, ZYG11B, ZZEF1
Column: NIHMS1834785-supplement-4.xlsx-DS_hPSCs_DEGs-id
Caption: genotype and cell type and an adjusted p value cutoff of 0.05 (Figures 2A–2M; **Tables S3**)

Paper: PMC9465809 (part 2 of 5)
